Source: Rummagene, which extracts columns of genes from supplementary tables. Genes are given as human symbols even where the study used another organism, and not in the table's order.

Genes (7): IL6, SLC1A1, SLC1A2, SLC1A5, SLC2A2, SLC5A1, TJP1
Column: fphys-12-650190.nxml--Gene_name
Caption: As presented in **Table 3**  Gene expression of nutrient transporter in the jejunum of mice1B0AT1ASCT2EAAT2EAAT3GLUT2SGLT1

Genes (5): SLC1A1, SLC1A2, SLC1A5, SLC2A2, SLC5A1
Column: fphys-12-650190.nxml--Item
Caption: As presented in **Table 3**  Gene expression of nutrient transporter in the jejunum of mice1B0AT1ASCT2EAAT2EAAT3GLUT2SGLT1

Paper: PMC8195277
